Paper: PMC10034568
Source: Rummagene, which extracts columns of genes from supplementary tables. Genes are given as human symbols even where the study used another organism, and not in the table's order.

Column: BLOODA_ADV-2021-006845-mmc1.xlsx-Table_S2-Gene; BLOODA_ADV-2021-006845-mmc1.xlsx-Table_S4-Unnamed_0
Caption: Supplemental Tables
Genes (92): APC ARID1A ARID1B ATM B2M BCL11B BCL2 BCL6 BCOR BIRC3 BRAF BTK CARD11 CCND1 CCND3 CD274 CD58 CD79A CD79B CDKN1B CDKN2A CREBBP CXCR4 DDX3X DNMT3A EBF1 EP300 EPHA7 ETV6 EZH2 FAT1 FBXW7 FGFR3 FLT3 FOXO1 GNA13 ID3 IKZF1 IKZF3 IRF4 JAK1 JAK2 JAK3 KDM6A KIT KMT2A KMT2C KMT2D KRAS MAP2K1 MED12 MEF2B MGA MTOR MYC MYD88 NF1 NOTCH1 NOTCH2 NRAS PAX5 PCLO PHF6 PIK3CA PIM1 PLCG2 PRDM1 PTEN RB1 RHOA RUNX1 SAMHD1 SETD2 SF3B1 SGK1 SH2B3 SMARCA4 SMARCB1 SOCS1 SPEN STAT3 STAT6 TBL1XR1 TCF3 TET2 TNFAIP3 TNFRSF14 TP53 TP63 TRAF3 XPO1 ZMYM3
